Paper: PMC6165150
Gene lists read by software from the paper's tables and supplementary files (Rummagene). Names were converted to human gene symbols, whatever the organism studied; row order is not kept.

Column: ijms-19-02822.nxml--Protein_ID
Caption: the list of miRNAs and proteins encapsulated in EV cargos in Table 1 and **Table 2**  List of proteins identified in BC urinary EVs and/or BC cells EVsEHD4HEXBANXA; SND1S100A4TALDO1MUC1EPS8CEAM5CD44; BSGITGB1; ITGA6;CD36; CD73;CD10; CD147; 5T4NRAS; MUC4SERPINA1H2B1KTACSTD2EDIL3POSTNCTNNB1; CDC4214-3-3; ALIX; B2M; EGFR; EZR; FSCN1; LGALS; GST; MSN; PRDX1; PTGFRN; RDX; TAGLN2
Genes (10): EDIL3, EHD4, EPS8, HEXB, MUC1, POSTN, S100A4, SERPINA1, TACSTD2, TALDO1
